Gene lists read by software from the paper's tables and supplementary files (Rummagene). Names were converted to human gene symbols, whatever the organism studied; row order is not kept.

Genes (2452): ANK2, TJP2, PKIG, MTMR11, HSPA2, DRD1, EFCAB12, AOC3, SCUBE1, H2AC6, LIPT2, FBLN7, FAM162B, KMT2E, S100A6, SERP2, RET, GBP2, IGFBP2, KRTAP12-1, SERBP1, PTH1R, ZMAT4, TAS2R20, IGFL2, BPIFC, ZNF738, LRRC45, CD14, FCGR2A, OR5AN1, LRRC39, PAX9, PCDH10, RNASEH2A, FUZ, CFH, KIAA1217, UGT1A8, SPRN, ATPSCKMT, LAMB3, SUSD4, CDH23, ITIH1, CMA1, ALG14, FAM133A, GTSE1, CBX2, ANO8, STAU2, MEIG1, TRPM6, NPHP4, IL2RG, RASD1, CYCS, ICMT, UBQLN3, TNFRSF9, MCM10, C1QTNF8, SEMA4G, FBXL7, SYNGR3, OCRL, PEMT, CORO1A, CNTFR, CDCA2, B4GALNT1, TBC1D10C, CD248, HOXA2, E2F1, HPD, THTPA, STARD8, UCK1, SERPINH1, TMEM179, AOC2, DTYMK, CHEK1, STAR, CDRT15, GOLM1, CTSV, ISLR, OASL, TEDC1, RAPGEF5, PLK4, MMGT1, EXOSC5, FOXA1, ABCB8, BARD1, TMT1A, PLXNC1, WDR76, TMT1B, CILP, SYNE2, LONP1, CMKLR1, TSPAN2, CLCN4, LARP6, PYGB, NFYA, CHAF1B, TMOD1, GTPBP6, MAGEA4, TTC28, ADGRB3, KHDC1, BRME1, APOBEC3B, LIN7A, TMSB15B, CLSPN, SP9, SPHKAP, CA12, TMC2, TIRAP, OR5K2, HNF1B, CSAD, USF2, NUDT17, SCMH1, SEMA3G, OR10G9, SHC2, RAB3IP, CD300LB, PRAMEF4, LIPE, IDNK, ST6GALNAC4, TMPRSS11D, CENPF, TCF19, MAOA, PAIP1, TICRR, ZNF45, TMEM38B, RGS12, SMIM15, H2AZ1, C1D, EFCAB3, MKI67, KIF18A, ATP1A3, EPB42, KIF1A, CYP1A2, WIPF1, FEV, FBXO17, COL16A1, SSUH2, ERI1, LRRC69, JAM2, TMPRSS11A, MAPT, ZNF189, H4C13, ZNF619, PPP1R14A, KRTAP5-5, PRDM11, PRPS1, EFNB3, SERPINA6, NPM3, FURIN, CPS1, CDO1, SYNM, TYRO3, LTBP4, LRP1B, ADIRF, RFC5, PLAAT3, LHX5, CIT, CDK15, IRAK2, H2AC13, CD3G, CCDC134, FCRL3, TNK2, NOX5, ZNF488, CHAF1A, CAMK2N2, ZNF713, STXBP5L, TMEM127, MCM2, MXRA5, CALML4, TMEM130, CHN1, C4BPA, STRADB, NUBPL, LAMA4, CLEC4M, CIZ1, KIF15, GSTM2, ZC4H2, LYPD6, FMO3, AKR1C1, SMIM10, CDK1, ACOT4, RAP2A, ANK1, RNFT2, DUSP8, MSR1, LRRC7, GALNT17, ZNF519, FAABTP, TONSL, PHF19, RBM23, NRSN2, CXCL14, PRICKLE1, DSCC1, FIRRM, MNAT1, ZBTB42, CENPN, SLC25A47, OR2T10, MATN2, SUV39H1, GKN2, CKAP2, FAM120AOS, APOA5, FAM20A, HLA-DQA2, UHRF1, CREB3L4, CENPW, TAF1, VIL1, CENPO, B3GALNT1, FCGR3A, CDKN3, FUNDC2, BEAN1, FABP6, ALPK1, LCORL, CEP78, ECM2, IL17RE, ZNF714, MCM7, CSTL1, ZNF430, KPTN, CYP4F12, CCDC73, SERPIND1, PRSS57, PTTG2, TMEM182, DOK3, BCL11B, RCAN3, RIMKLB, TUBB2A, POGLUT3, ULK2, EBLN1, CTSC, BUB1B, RASAL1, ANO7, AGPAT3, ALDH3A2, BTF3L4, AQP3, RNASE13, SNX10, AHNAK, CD302, SLC22A23, GALNT4, LDLRAD2, SLC22A2, TXLNG, BEX1, ZSWIM5, TFF1, FAM124A, ACSF2, CKLF, REPIN1, TTC16, DTX4, ABCC3, CCDC32, HOXB13, ANAPC16, DTWD2, MYZAP, TRIP13, CENPL, LRRN4, ARLN, PCP4L1, NPFFR1, SRBD1, PIGM, AUNIP, CACNA1G, ZFP2, CDH6, ACACB, TLE6, NFIB, ZNF850, OAS1, CLGN, PALM, WNT3, DAO, H3C6, PRR14L, MPL, GSE1, SMC2, PSRC1, CACNA1B, VSTM4, PAQR5, KRT1, H3C11, EPDR1, ATRNL1, DNMT3B, LRRC8B, BRCA2, ENG, PITPNM3, PLAC9, WBP2NL, PKIA, NFKBID, CD52, FBXO44, CDKN2C, THY1, NSD1, ANGPT4, EYA2, LRFN4, EFS, WNK2, ALX3, ANO2, APOL4, PTN, OTX1, TSPAN32, POC1A, PIM1, NPPC, H3C3, MYL7, EPB41L3, SELL, PHOSPHO2-KLHL23, IL1RAPL1, TEDC2, PDE4D, ADGRL4, STK32C, PEBP4, HCAR1, ANP32E, SPINK13, HBQ1, MAZ, SLC35G1, GLYCTK, TSPAN15, PC, EDIL3, H3C13, TUBB8, RTN4RL1, TTC34, TSEN2, SPDYE2, TEX15, FAM161A, EFCAB11, CENPM, FMO1, LTK, CD244, ABHD16B, ASPM, GPSM1, UBE2S, RAP1GAP2, GSDMA, HAUS8, ASGR2, MMP11, NCAPH, MAD2L1, PXMP2, SYT12, YAE1, MX2, CLVS2, HLA-DPB1, GPRC5A, DIRAS1, CDCA3, CASQ1, ELMOD3, PAX2, PPP1R1C, HMGN1, SPATA3, NEIL3, RHNO1, ADAT1, PKP1, DEFB105B, HIF3A, HEBP2, IFITM2, DBF4B, TNFRSF21, NAA60, VASH1, GMNN, TSPAN14, HHAT, IFI44, EGF, SPATA9, PRAMEF15, TYMP, HR, COL14A1, NCALD, CAPN6, KRT33A, TSHR, PLSCR4, H4C3, NFIC, PRKAR1B, IQCF6, RSPO3, L2HGDH, LCE1C, SPMIP5, PROP1, CDC45, C11orf42, RAVER2, LZTS1, MYB, PRR3, CD7, HROB, SLC30A2, HDAC4, PTTG1, RHOQ, NR4A2, CACNA2D1, BMAL2, SRXN1, ODAM, CFI, BLTP3B, PBLD, SEC14L1, INCENP, CNTNAP4, MTMR2, CENPU, CAMTA1, RASSF4, BHLHA15, ARPP19, CALHM6, NR2E3, TRIM10, KIF14, NUTM1, PIMREG, PCSK1, MFAP5, PCDHB5, TOE1, ATAD2, MPP2, PRSS33, CARD6, TBC1D31, POPDC2, RIPOR3, PIPOX, H2BC21, NALF1, SLC25A23, CCDC171, NEK2, SLC47A2, FANCM, BCL7C, SLC33A2, AIDA, USP37, NCAPD3, ACOX1, IL17RC, B3GNT8, EDN3, KCNA10, KCNJ13, SKI, MED9, GPD1L, CBARP, RTP1, PRR11, PAX4, POMGNT2, HNRNPL, DEPP1, TXNDC16, GINS4, HMGN5, PRXL2A, COL25A1, LAIR1, RUNDC3A, PECAM1, CALCA, KRTAP3-3, CCDC177, ZNF678, GSPT1, SETD5, PLEKHA5, HLA-DQA1, STOX1, IRGC, CAPSL, MTMR8, MATN1, TMED2, RNLS, SLC39A2, ST3GAL6, ESR2, MEF2D, OR56B4, ZNF385D, SERTAD4, TRARG1, MYCBPAP, AGBL4, KBTBD13, FHIT, OLFML1, GPD1, IFRD2, BDKRB2, PLAAT4, SAMD5, TFDP1, RAD51AP1, E2F2, STXBP6, MALRD1, SATL1, NECTIN2, GRID2IP, DEPDC1, TMEM200C, ANXA11, HDGFL2, OR52J3, MIS18BP1, SKA2, SFMBT2, KLF1, CLDN2, TAGLN3, VWA3B, TMEM121B, CLMN, ACSL4, NRSN1, CTSG, NR1H3, CAT, CYP26C1, MMEL1, PLEKHS1, KRTAP9-8, STK32A, H3C7, PPP1R1B, GH2, DHRS7C, MAP3K20, NDC80, CRHR2, NHS, RBM10, ASS1, PNLIPRP3, REG3A, GINS3, ZNF107, ZNF100, TNFSF8, CAPS2, SHISA7, ADGRG3, RAD51B, KAZALD1, PLIN1, THBS4, STX2, LMO2, BEND7, MCM4, IGSF8, CCDC141, H2AC17, PHF5A, HLA-DOA, SETBP1, GRTP1, SHISAL1, SYN2, C1RL, ZNF687, JPH3, TNFSF12, DACT2, NMB, PNMA8B, ANKDD1A, CFAP91, KBTBD11, CBR3, ANGPTL1, GFAP, KLHDC7B, CD320, ERAP1, POLQ, CENPA, BMP5, CNRIP1, DYNC2I2, OSGIN1, GPR160, MRGPRE, NUP42, NAXE, ABCA2, AMBP, GULP1, ADGRG2, SENP1, GATA3, SKA3, HHIPL2, LRRC32, ZC3HAV1L, KRTAP5-9, MACROH2A2, KHSRP, ATXN7L1, NCAPG2, TMSB15A, DNAJB8, KCNK7, DNPH1, TMIGD2, CEP162, C6orf15, TMEM164, VASH2, PDCD1, UNC5C, TH, ATP4B, SLC19A3, IER5L, TNIP2, CSTF2T, ZNF461, RAB15, ASIP, ZNF117, BBS5, KANK3, SLC9A3, SALL2, ACKR3, N4BP2L1, CNTNAP3, ZNF750, LMO3, EXO1, CD74, ST3GAL4, TAGLN2, CCL26, GSG1, ID4, NR0B1, MAJIN, CHMP6, ANKRD7, MUC12, SMCO4, KSR1, AGRP, KIF23, DLX4, SAMD12, MAPK10, CAMK1G, TNFSF15, RPN2, GNAZ, TRAIP, ATAD5, SH2D6, C4orf33, BRSK2, NNT, HLA-DRA, NRP2, ACADS, ADAM21, NOTCH3, GRK6, TAL2, CHST9, TMEM225, NRGN, CABLES2, IQGAP3, SEMA5B, ZNF496, CHRDL2, USP17L7, FCGRT, SYNGR1, GSR, TMEM229B, ALDH3A1, TAF9B, CDC42EP4, COL6A6, CCNB1, TRIM77, H2AC16, GRK5, APOL1, SLC25A48, TROAP, KLF8, KANSL1L, SIGLEC9, FMO2, SDR16C5, TVP23A, OR2AG2, ZNF573, PKP3, NCAM2, FZD1, H1-5, GALNT12, TAS1R3, BEX4, UBXN11, OTOP1, PRAMEF5, IL36B, HACD2, KNTC1, RNF213, HNF1A, CHST4, TNFSF10, RPA3, TBL1X, PLXND1, PLAU, ERV3-1, TGM6, ITGA10, EFR3B, HADH, BRCA1, DDAH2, RMI2, TFPI, CTXND1, BUB1, BTN1A1, KIFC1, OR5F1, ZNF354C, CIDEC, FPR3, CCL19, SLFNL1, PPFIA4, HSD11B1, PCDHA11, RAB20, AIF1L, FAM111B, PTMA, CACNA1E, DOT1L, DYDC2, PDE8B, GFPT2, TDRKH, OST4, KMO, H2AC4, GALNT16, BORA, RPS6KA3, C5orf58, AADACL3, NLGN1, MAP3K8, NCR3, CXCL9, CDC20, RASD2, ANXA1, RNF144A, AURKA, LCN1, SEPHS1, FBXO5, CLDN23, ERAP2, PAPPA2, FAM170A, UQCRH, MYLK2, PRKN, CNOT12, CISD2, SOS1, CDC25A, ATP1A2, PM20D2, CD96, CNP, EDARADD, NPW, NAT14, LYNX1, AURKB, PSMC3IP, MYO18A, ADAM17, BCL2, ADAM12, EVC, PHYHIPL, MDFIC, BCL2L12, LSM5, OR51F1, CYP2A13, BPIFB2, ATP8B4, ETFDH, OR6C76, HDGF, ADAMTSL3, B4GALT5, IFITM3, TLCD3B, TACR2, NAA38, KIF22, LEPROTL1, IGSF9B, GNG7, XRCC2, KIR2DL4, SSPN, TXNDC2, MCM9, CXCR3, PCED1B, TMEM135, COMMD10, BPIFA1, CADM3, UNG, RFX5, DNAJC9, SPRY3, BDH2, CLCA1, POLD3, FOXC1, ADH1C, GSTM1, H3C2, CENPE, GPR25, MILR1, EXTL3, KRTAP19-8, SLITRK4, BAHCC1, HELLS, G0S2, ZSCAN2, TEAD2, PAQR9, FOXM1, STMN1, TREM1, MAP4, STIL, CRHR1, MC2R, PPIP5K1, KRTAP5-10, TBXA2R, EPB41L4A, GUCY1A1, RANBP3L, TIMP4, HES1, SAMD14, EFNA1, KLHL23, CSAG3, C1QL1, SLC27A3, CIB2, FBRSL1, VCF2, CYP46A1, H6PD, KCNH1, KRT76, CCDC69, WFDC2, FOXO4, DCAF12, TCF7L1, USP46, FAM124B, NXPH4, SIGLEC7, AQP9, SLFN11, ALX1, ZPBP2, ROM1, ERICH4, TXLNA, C1QTNF5, FOXRED2, LPCAT3, F2RL1, TAGLN, BRD3OS, GPC3, CCNF, PLA2R1, RACGAP1, RERGL, HMGN3, CDH12, LRP8, GRIK5, ERBB3, SPTBN1, ERVW-1, SHMT1, TSKU, EDN2, COL12A1, LTF, DMP1, LRP5, TLE1, ALDH1A1, CCDC18, KLRD1, CA9, CYB5A, KCNB1, RTN4R, PLA2G2A, PASK, ADIPOQ, SNCB, PDE1B, KCNE5, FAM9A, CFAP97, ABHD14A, AGPAT2, TMEM178A, LRFN5, DAB1, CHAT, SULF1, HSD17B12, KRT25, H4C16, DCLRE1A, TSSK3, CNTD1, PVRIG, HAAO, ANKH, CPA5, ALX4, CFAP126, HS6ST1, CCNB2, ZNF138, C1R, NR1D2, ATP1B2, CYTL1, TBL1Y, SULT1A2, SPINK6, CERS2, ARL2, WDR86, SORBS2, RETREG1, SIK2, RDM1, FBXL5, LONRF1, ATP11A, PEX19, SEMA6B, ITPKB, VSNL1, CEBPA, CNFN, ARR3, SYNPO, CBLL2, STAG3, SPRY1, PMP2, SIM1, SPECC1, ZBTB12, LOC389831, POLA1, RBL1, STK35, TAAR5, MIS18A, ARL10, LMNB1, DCAF12L2, SLCO6A1, ARHGEF10, RYR2, AKAP4, AQP7, TEF, FBLIM1, AMBN, AKT2, GSTCD, ENHO, AUTS2, ZAN, DDIT4L, OR4L1, PRTFDC1, NDST3, OAS3, PGD, FITM2, HMMR, MSH5, LMX1A, TMEM170B, TAP2, SPAG16, PMF1, PEX5L, LAMP3, KIF11, MYBL2, HLA-DMB, DHRS9, IGFALS, GSTM4, C6orf132, ANO6, CFAP157, SLC13A3, RBBP8, SLC25A35, SACK1D, MAP3K1, ITIH6, OR10H5, CD8A, SCGB1A1, LPAR4, PTGER3, RAD51D, CST11, FAM221A, ANTXRL, CDC25B, PRC1, H2AZ2, MAN1C1, DIS3L, HP, SFMBT1, DOCK11, PPP1R1A, WDR4, HOXA7, MAP6, CRYGC, XYLT1, SPTBN2, ERCC6L, ACER1, H2AC12, GUCA1A, VPS53, PBK, C2orf72, ZGRF1, IRF2BP1, OLFML2A, NME4, SYTL4, IGFLR1, CKAP2L, HBE1, FMR1NB, LBP, ILDR2, CNBP, PROK1, CYP4F11, THRA, ING3, AGPS, CNTRL, ADGRA3, PKD2L1, SLC22A11, NR5A2, H2AC20, PRADC1, CENPQ, LMOD2, NUCKS1, SAGE1, RECQL4, SAPCD2, GFRA3, WDR20, RFC3, KIF20B, ESPL1, BHMT2, GGT5, PRIM1, RRM2, H4C1, APOL6, PTGS1, LRRN4CL, KDM4D, IFT122, MMP16, LOXL1, CCSAP, CYP2B6, RNF5, ZBTB20, ZNF843, ARAF, ANG, IGF2, PRR32, HJURP, RABL3, BANK1, SLTM, ZNF467, PPP1R14D, TSPAN6, TPTE2, CXCL12, ZNF331, CNOT6L, GRIA4, GAS2L3, NMI, AIF1, H4C4, MT-ND6, POU2AF2, PTGER2, OR4K17, EZH2, DHX30, KCNJ15, OR6C74, ARHGAP28, ARV1, MCM3, STIM2, VCAM1, TNS1, PTGES, CLEC14A, SCRN2, STRN, TFAP2D, MCUB, LETM1, ANGPTL5, CDCA8, CLPB, ASB4, BTNL8, NUSAP1, E2F8, SCARA3, ACVR1B, CDCA5, FOXD2, RPH3AL, NOS1, FAM111A, ABTB3, ERN2, MSC, KIF4A, EYA1, MCM6, SPACA9, STBD1, TMEM54, HLA-DRB3, TNFRSF13C, NRXN1, RNF222, RAB7B, OR8U8, LZTS2, H4C2, TMEM176A, NFXL1, INHBE, RAD54B, ANLN, UBE2C, GINS1, POLE, MMP2, TRPC5OS, TTLL13, TENM4, DLG2, UBE2T, SPC24, NAALAD2, ST6GALNAC1, ISOC1, VWA5A, SAXO2, ARHGEF39, TNNI2, JPH4, NELL1, NUP62, ZWINT, TNRC18, AZGP1, APLP1, ADH1A, BIK, LTBP2, SUSD5, ABCC9, ST8SIA4, SGO1, NES, ARHGEF16, CALHM2, COX7B2, CRYBA1, GPR137B, ASPRV1, PNMA1, FABP4, SRSF12, PPA2, OR51T1, CENPP, CCDC71, COL27A1, SLC49A3, HTRA3, GATAD2B, ABAT, SULT6B1, SCART1, WDR97, EPHA3, PARPBP, MAPK12, MELK, CXXC4, ZNF165, EVI2B, PDE3B, TRANK1, HPDL, CREB3L3, RBM44, SERPINB11, ZNF552, UNC119B, IL21R, NLGN4X, CYP4X1, ASAH2, CRYAB, CHI3L2, GRID1, MSRA, SLC23A3, PLEKHG7, H3C4, LFNG, MSMP, CA5B, KLF15, KRTAP23-1, KIF20A, SLC6A6, PLK1, TNNT1, GPR146, CTDSPL2, RBM20, MEIOC, RBP4, CLDN10, ADGRL1, VRK1, IDO2, CCNA2, FAM234A, ORC1, RFC2, CEP44, CCNB3, CASP2, EEIG2, ITGB8, LIPF, KCNJ3, FAM47A, ADAMTS15, GIMAP1, RAD18, RBP1, TFAM, CAMK2D, PITX1, ZNF639, OIP5, OR51S1, ITGB1BP1, CACNA1A, CFHR4, OR10G8, H2AX, ORC6, CITED1, FFAR4, RERG, C19orf84, ST6GALNAC3, EEPD1, OR7E24, ALDH16A1, POMZP3, G6PD, ANO3, NINJ2, LYLDT1, DMXL2, HSH2D, CD2, CGB2, NNMT, GLIS3, GLI1, SDHAF4, CECR2, NUDT1, PCSK5, ATP6V0E2, FANCL, YWHAE, ARSF, HLA-DQB1, SHBG, TMEM107, ADAM11, GPC4, SLC67A2, MEP1A, SPTA1, RAB9B, CNTNAP3B, PFAS, GPRIN1, AKR1C4, LRP3, LAMTOR5, CCDC88C, S100A3, PDGFRB, DRP2, TNFRSF6B, CAMK1, TCTN2, SSTR2, SLC4A3, SLC47A1, SPON1, ADGRG4, DUSP26, NOX4, RSPO2, PLAAT2, IGFBP4, CLASP2, OR2AE1, ECHDC3, TMEM233, EPB41L1, TAMALIN, MTCL3, CNTN2, CCDC102B, IGF2BP2, CXXC5, SUB1, ITGA7, NFATC2, XRCC3, MAPK8IP1, MZT1, RAB3IL1, ADCY3, ACBD7, C1QB, KPNA2, GSTA5, NASP, SLC12A1, ADD3, HSD11B2, AMIGO2, TMEM181, C14orf180, ITPRIPL1, DHFR, BIRC5, HRG, WDR31, OSMR, BPIFB1, DTL, HNMT, TBXAS1, ACER3, PCDHA5, MFAP3L, PHF6, CCR1, MAOB, TRABD2A, PRR5-ARHGAP8, C1QTNF4, APOC1, ONECUT1, BTBD6, RDX, HSD3B7, BRD3, ASF1B, PTGFRN, TAC4, OR51D1, MDFI, MAGEA1, PKDCC, NOM1, TMEM121, SMIM13, TM4SF1, KYNU, RADX, SPAG5, PCDH18, LMNB2, UTP23, GBP1, DBNDD1, SLC39A4, AADAC, PTER, CCNI2, TPD52L3, NPAS2, MYT1L, DBF4, ATP6V1C2, UBR7, SELENBP1, BCL3, TPBGL, SFRP1, GUCY1A2, POF1B, EPOR, CD3E, ADARB2, MRE11, TEX55, UBE2D4, RHPN1, SLC3A1, H2BW2, CDK2, AKR1C3, WDHD1, A2ML1, CA7, MAPK9, BRIP1, PLIN4, MORN3, HGH1, GBP6, SIRAL2, ITM2C, RIBC1, GNA12, PENK, H3C15, BMP4, SCRN1, CES1, AKAP7, SLC25A53, TRAM1, RBMY1B, POLR2J2, CD99L2, OTUD6A, SANBR, MUSK, SNX18, HLA-DPA1, PLCD4, RGS6, GIPR, CABP5, ARHGAP40, STARD3NL, HNRNPA1, MYO18B, ELANE, VPS52, ZFAND4, SMC1A, HRH2, GIMAP4, WWOX, NUP37, MSANTD3-TMEFF1, ASNSD1, PCDHGC5, KCNE3, MROH8, APOBEC3D, GAA, ACAN, MND1, OR10P1, LRRCC1, ADGRB1, AKT1, OR1D2, BLM, TGIF2, POLA2, PRR4, TYMS, NCAPD2, BCKDK, FAM110A, BATF3, GINS2, TMPO, ADH1B, EXD2, C1QTNF2, CBX5, NUTM2B, SYT1, WDR62, CEP68, HDAC1, APOBEC3F, MMD, THSD7B, CIB4, CDKAL1, C3AR1, OAS2, ANK3, SLX1A, TMEM190, KIF2C, CCDC34, EXOC7, TPX2, ADAM22, STAT5A, KCNK13, MTMR10, PKMYT1, SLC16A5, SPACA7, CCHCR1, MYL6B, AFP, NUF2, CSRP2, SORBS1, NMUR1, ID2, KCNE4, KIF24, TBL1XR1, TBC1D16, PEX11A, TLX2, CALR3, LSP1, ADGRG1, BTN3A2, PDZD2, TUBB4B, TMEM210, ANGPTL6, TMEM169, TRPV4, CFAP276, CSRNP3, AGMO, OR5D18, SGK2, HIPK4, LHFPL4, SLC16A4, UBXN2B, H4C11, ASIC2, NUDT3, FAM169A, ITGA9, KRTAP5-8, COL23A1, PIGR, TMEM18, S100A4, SERPINF2, POLD1, TWIST1, MOG, TACC3, KIAA1549, CILK1, TREML4, LHPP, AGAP3, CMC4, KLHL14, AGFG1, MAPRE2, CNBD1, OTOG, H1-10, RAB7A, ADA2, PRAMEF11, ZNF81, DHRS11, KRT85, PRTN3, HLA-DRB5, GATA4, PER3, EML3, RNF17, TPGS2, KRTAP5-7, SH3GL1, GCSAM, CHRNA1, TOP2A, ZNF2, GEM, HTR2B, EME1, ASAH1, PCK1, PLP2, PRRX2, ENO2, NTNG1, POMK, CEP55, SGCD, CNTLN, RHEB, PSIP1, TLR5, ERMN, TLE2, KNL1, FRRS1, DNAH6, FUT8, CNR1, LRRC75A, CRIP1, ANGPT1, YPEL4, ABCD2, EDDM3B, C1QTNF1, ALPL, RBM38, ETV3, INMT, TLCD4, ZNF774, GPX8, TCF7L2, ARHGAP33, BBOX1, MBOAT1, PKD1L2, NHSL1, SOCS3, SAXO4, DCHS1, ZNF662, CELA2B, GRIN3A, RIPK4, MYO5C, BNC2, TOB2, SPATA21, CITED4, LIPN, EPHB6, PRSS2, FGF2, GPAM, EPHX1, TCHHL1, PIR, SNTB1, PCDHGB1, RDH5, SELE, C11orf96, RPSA, BRPF3, HFE, SPTLC3, LIPM, SBK3, LYG2, ARHGAP9, WDFY4, CCDC150, PAPOLB, UMODL1, RAD54L, RCC1L, ZNF48, THSD7A, ALDH1L1, RNASE2, PNPLA2, H3C10, ZNF695, ACTL6B, H3C12, GJD2, ZSCAN5B, TRMT5, C6, IPO8, CLEC19A, ATP6V1B1, ALG12, KRTAP9-1, CHDH, CALHM3, AKNA, FCHO1, REV3L, CIMAP1B, TBPL1, RTKN2, PANX2, TAS2R14, RUMY1, FAM178B, CHTF18, SLC6A16, XRRA1, STXBP4, ACE2, CREBL2, C4BPB, CDCA7, MGAT3, ACOX2, CDC25C, ITGB3BP, LGI3, FANCA, HYDIN, FBXW12, SMCR8, CASP7, POU6F1, ZCCHC24, EYS, NDUFA12, ESYT3, ASAP3, BRI3BP, COX6B2, COL3A1, PRKAR2B, PLEKHA4, DIAPH1, THRSP, CCL28, FMO4, MPZL3, MUC1, LSR, CLDND2, ROBO1, DTNA, IL11, SEMA4A, ABR, GPR156, FAM151A, MECOM, SOX17, CD1B, SDR9C7, CDK18, PMEL, C21orf58, NAV1, FANCG, ZDHHC20, GGH, SHLD1, SDHAF3, FFAR3, ART3, CADM2, UPB1, TMEM95, PIGQ, MYO7B, MYBPC1, HLA-DRB4, PHGDH, COLQ, SYCE3, HPR, CCNE2, H2AC14, VWA5B1, SP1, CARHSP1, TNMD, H3C8, RNF212, SNED1, ERBB2, IQSEC3, ATG12, BSX, MESP1, PDE1A, TK2, NEMP2, HLA-DMA, OR6C6, TUBB4A, RABEP1, ARHGEF40, TMEM53, ZNF664, MROH2A, CTDNEP1, LY6G6C, CTNNAL1, FANCB, MAMSTR, HLA-DQB2, SCN4A, AXIN2, CH25H, CASKIN1, YPEL1, FBXL17, NDUFC1, MAPK8IP2, EHD2, KCNA7, TMEM106C, CEP128, PAX6, NCAPG, OR7G1, HOGA1, VSIG10, LGALS12, CATSPERD, FAM81A, CDC6, VPS54, EXD3, GTF2I, VKORC1L1, MRAP, MTFR2, AIM2, TNFAIP6, TMEM40, BCL2L13, RPRD2, RARRES1, KIAA0040, AGBL1, ACAA2, TIMELESS, ASB9, PLA1A, EMILIN2, MSRB1, SNTA1, KCTD14, NADK, TMEM231, BOLL, ZDHHC12, EN1, TERB1, CA4, SOX8, NUP205, SLC8A3, PDE10A, NAF1, SCN2B, MXD3, H2AC15, CCDC148, GSC, KANK2, METRN, ZNF35, CD22, SERPING1, INPP4A, MPIG6B, KIF21B, HCN2, TNFRSF1A, CBX8, RASGRP2, RGL3, OR51A7, SPNS2, PCDH1, SYCP1, MLIP, ZDHHC23, HAUS5, OR2T27, SMC4, CKS2, CIMIP2A, TPD52, FCGR2C, ACOT1, KRTAP15-1, RAD51, SLC2A5, ATE1, H4C5, LPL, PSD, ANGPTL2, GPBAR1, TMEM200B, ASB18, FOXH1, SPTBN4, CALCRL, C1orf54, CHD2, PGBDF, ADPRH, UBE3D, TNPO3, ERVMER34-1, LPIN1, C10orf90, CDON, NLGN4Y, FLOT2, USF1, BLTP3A, FBXL14, CHRNA5, GSDMD, CHRDL1, DEPDC1B, PPP2R1B, MAD2L2, PECR, IAPP, MANEA, GDPGP1, EVI2A, LRR1, VSIG10L, MRPL19, EMC10, OTOP3, NMBR, DHTKD1, ERH, LIN9, C1orf167, ABCA8, ARMC3, ABL2, STAC2, PCLAF, LDB2, STAMBPL1, LRRC36, OR1J4, KLB, CHRNA3, YWHAQ, PRR29, MARCKSL1, NSD2, HOXA10, GNA14, CCDC125, TFAP4, CYBA, PLEKHH2, H2BC26, NCF1, CFD, LETM2, FAIM2, TDRD6, POLR2E, PDLIM4, TMEM37, TMED8, COLEC12, KRTAP11-1, C4orf46, TK1, SGSM3, UGT3A1, CNTN5, GP1BA, TET1, ZC3H7B, DLGAP5, TMED10, SIGLEC16, CHST12, NKG7, HHLA1, ESCO2, HMGN2, HYAL4, TUBA3D, CYB5R5, STX18, SYNGAP1, MGAT4A, ESRRG, PKN3, DACH1, ACSL5, CENPI, AKAP9, ENTREP2, TMEM239, PEG10, DISP1, MCM5, ATN1, NUGGC, APOE, RNASET2, POLE2, SVIP, ARHGAP6, CENPK, HASPIN, USP1, SPIN4, CD83, MSRB2, RIBC2, FBXW10B, GFY, CT47A11, TNN, TRAF3IP3, ABHD13, HIRIP3, SLC23A2, FANCI, VWF, CXCL16, POFUT3, RPL39L, VEGFB, ZNF879, RAPGEF4, ARHGAP11A, GNPDA1, AGXT, CCDC181, SH3BP1, RPL10, ARHGAP31, ARPC5, C10orf67, LHFPL7, BTNL9, RAC3, HLA-DRB1, DIAPH3, ASPA, DCLRE1B, LDHC, LDHAL6A, TMEM221, TIAM2, ANKRD61, ARHGAP11B, RFC4, GYPC, CMTM3, FGFRL1, DPRX, BBLN, TENT5B, POLB, SLC12A8, MRO, PROB1, PABPC4L, LRRC26, FANCD2, H4C12, HSPB9, WFDC9, ACVR1C, USP22, KRTAP5-11, IKZF4, SYNGR4, RAD9A, DCTN5, XKR6, BRK1, CDC7, ZNF641, FKBP1B, OR10W1, VSIG4, PARD3B, GLP2R, MNS1, BMP10, LEFTY1, HTR1D, HMGB2, PLEKHG2, LBR, TMEM140, HMGCS2, NAALADL2, MACROD2, GAB1, ZNF730, OR2T33, FUNDC1, GRID2, ATP9A, CPB2, SKA1, B3GAT2, PDGFB, SPC25, ANKRD40, CATSPER4, CENPH, MROH5, UGT1A6, SDC3, CHST1, INO80D, C11orf86, TMEM74B, CD9, CARD11, PELI3, PGRMC1, FPGT-TNNI3K, MMP25, FOLH1, TMEM100, IL7R, GPC6, ADGRB2, ALG9, FDCSP, COL6A3, DYRK1A, DYNC2I1, CCDC190, PBOV1, ULBP3, PLA2G6, HELT, MLLT6, SLITRK6, ZBED3, ZNF490, EVX2, KREMEN1, ZNF551, RFT1, CDKN1C, SLC25A10, C7, ESRRB, SERPINF1, PLXNA4, USP54, SSTR3, ZNF423, FGF14, CACNA2D3, TEKTL1, PAIP2B, FXYD2, DDX11, ADH4, MFAP4, TTK, FUBP1, TVP23C-CDRT4, METTL21A, SHCBP1, AIFM2, UBE2U, MAP2K6, SGO2, MYH7B, OAZ2, PCOLCE, TWIST2, IFNL2, PIANP, CHIA, CELF4, SCARB1, CKS1B, AMIGO1, MTMR12, ADAMTS3, TARBP2, HNRNPA1L2, DDIAS, H2AJ, DNA2, LILRB3, NEURL1B, SUPT3H, RNASE4, CDH15, CDT1, CSNK1G1, SNRPN, KIAA1671, PRRT4, THAP8, H1-3, KIF7, FEN1, SMAD6, EXOC6, IL1RN, SCARA5, PDE4A, DAPL1, EIF5A, OR4F15, TEK, CA13, CSN1S1, HAPLN2, ANKRD30A, ZNF367, KIAA1958, OR10A5, PAK1, GPER1, ADCY2, PM20D1, ABHD1, SLC35D4, CDK2AP2, FOXP3, GEN1, SRCAP, TRIM66, MIMS1, EMP3, HBG1, VEGFD, KCTD5, H3-3A, ZBTB32, RAB3C, TMEM26, DAG1, DAPK2, PTGFR, ATG16L1, DENND5A, ZBTB3, DIO2, H1-4, NPY2R, CFAP119, ABCC6, KIRREL2, ITGAX, FAAH2, MCTS1, PPL, APLN
Column: cddis2016196x18.xls-Down_siRNA_Ad_vs_AD_4717_genes-Unnamed_5
Caption: Click here for additional data file

Paper: PMC5108308 (part 3 of 4)
